Gene lists read by software from the paper's tables and supplementary files (Rummagene). Names were converted to human gene symbols, whatever the organism studied; row order is not kept.

Genes (8): CSF3, CTRC, EPO, IFNG, IL10, IL6, PTX3, TNFSF11
Column: 12871_2025_Article_3003.nxml-Table_3-Assay

Genes (19): ANGPTL2, CCL11, CCL23, CLEC4C, CSF3, CTRC, CXCL10, CXCL9, FLT3LG, GZMA, GZMB, IFNG, IL12B, IL6, NPPC, OSM, PROK1, PTX3, VEGFD
Column: 12871_2025_Article_3003.nxml-Table_4-Assay

Genes (9): CCL7, CLEC4C, CSF3, EPO, GZMB, IFNG, IL10, IL12B, IL6
Column: 12871_2025_Article_3003.nxml-Table_5-Assay

Genes (366): ACTN4, ADA, ADAM23, ADGRE2, AGER, AGRN, AGRP, ALDH3A1, AMBN, AMN, ANGPT1, ANGPTL2, ANGPTL4, ANXA11, AOC1, ARHGEF12, ARNT, ARTN, ATP5IF1, AXIN1, B4GALT1, BACH1, BANK1, BCL2L11, BCR, BID, BSG, BTN2A1, BTN3A2, C1QA, CASP2, CCL11, CCL13, CCL17, CCL20, CCL21, CCL22, CCL23, CCL24, CCL25, CCL26, CCL28, CCL3, CCL4, CCL7, CCN2, CD160, CD200, CD200R1, CD22, CD244, CD276, CD4, CD40, CD40LG, CD48, CD58, CD6, CD70, CD79B, CD83, CD84, CDON, CDSN, CEACAM21, CEP164, CHRDL1, CKAP4, CLEC4A, CLEC4C, CLEC4D, CLEC4G, CLEC7A, CLIP2, CLSTN2, CNTNAP2, COL9A1, COLEC12, CRELD2, CRHBP, CRIM1, CRKL, CRLF1, CSF1, CSF3, CST7, CTRC, CTSC, CTSO, CXADR, CXCL1, CXCL10, CXCL12, CXCL14, CXCL17, CXCL3, CXCL6, CXCL8, CXCL9, DAG1, DAPP1, DBNL, DECR1, DFFA, DGKZ, DNAJA2, DNER, DNPH1, DPP10, EDAR, EGF, EGLN1, EIF4G1, EIF5A, ENAH, ENPP5, ENPP7, EPCAM, EPHA1, EPO, ERBB3, ESM1, F2R, FABP1, FABP9, FASLG, FCAR, FCRL2, FCRL3, FCRL6, FGF19, FGF2, FGF5, FIS1, FKBP1B, FLT3LG, FOXO1, FST, FSTL3, FXYD5, GAL, GALNT3, GBP2, GLOD4, GMPR, GOPC, GZMA, GZMB, HCLS1, HEXIM1, HGF, HLA-DRA, HLA-E, HPCAL1, HSD11B1, HSPA1A, ICA1, ICAM4, IDS, IFNG, IFNGR1, IFNLR1, IKBKG, IL10, IL10RA, IL10RB, IL11, IL12B, IL12RB1, IL13, IL15, IL15RA, IL16, IL17A, IL17C, IL17D, IL17F, IL17RB, IL18, IL18R1, IL1A, IL1B, IL1R2, IL1RN, IL2, IL20, IL20RA, IL22RA1, IL24, IL2RB, IL32, IL33, IL36R, IL3RA, IL4, IL4R, IL5, IL5RA, IL6, IL7, IRAK1, IRAK4, ISM1, ITGA11, ITGA6, ITGB6, ITM2A, JCHAIN, JUN, KLRB1, KLRD1, KRT19, KYNU, LAIR1, LAMA4, LAMP3, LAP3, LAT, LGALS4, LGALS9, LGMN, LHPP, LIFR, LILRB4, LRRN1, LSP1, LTA, LTBR, LTO1, LY6D, LY75, LY9, MANF, MAP2K6, MAPK9, MATN2, MEGF10, MEPE, MERTK, METAP1D, MGLL, MGMT, MILR1, MLN, MMP1, MMP10, MPIG6B, MVK, MYO9B, MZB1, NBN, NCF2, NCK2, NCLN, NCR1, NELL2, NFASC, NFATC1, NFATC3, NME3, NPPC, NRTN, NT5C3A, NTF3, NUB1, NUDC, OMD, OSCAR, OSM, PADI2, PAPPA, PARP1, PCDH1, PDGFB, PDLIM7, PGF, PIK3AP1, PKLR, PLA2G4A, PLAUR, PLXNA4, PNLIPRP2, PNPT1, PON3, PPP1R9B, PRDX3, PRDX5, PREB, PRELP, PRKAB1, PRKCQ, PROK1, PRSS8, PSIP1, PSMG3, PSPN, PTH1R, PTPN6, PTPRM, PTX3, RAB37, RAB6A, RABGAP1L, REG4, RGS8, ROBO1, SAMD9L, SCG3, SCGB1A1, SCGB3A2, SCGN, SCRN1, SELPLG, SERPINB8, SH2D1A, SHMT1, SIGLEC1, SIGLEC10, SIRPB1, SIT1, SKAP2, SLAMF1, SLAMF7, SLC39A5, SMOC2, SMPDL3A, SPINK4, SPINT2, SPON1, SPRY2, SRPK2, STX8, SULT2A1, TANK, TBC1D5, TFF2, TGFA, TGFB1, TIMP3, TLR3, TNF, TNFAIP8, TNFRSF11A, TNFRSF11B, TNFRSF13B, TNFRSF13C, TNFRSF14, TNFRSF4, TNFSF10, TNFSF11, TNFSF12, TNFSF13, TPP1, TPSAB1, TPT1, TRAF2, TREM2, TRIM21, TRIM5, VASH1, VEGFA, VEGFD, WAS, WFIKKN2, WNT9A, YTHDF3
Column: 12871_2025_3003_MOESM1_ESM.docx-0-Gene_name

Genes (45): ACTN4, AOC1, ARNT, ARTN, CEP164, CXCL14, DGKZ, EIF5A, FCRL3, GBP2, GZMB, HLA-E, IFNG, IL10RA, IL11, IL13, IL15RA, IL17A, IL17F, IL1A, IL20, IL20RA, IL24, IL2RB, IL33, IL3RA, IL4, IL5, LTA, LTO1, MYO9B, NCLN, NFATC3, NRTN, PREB, PRKCQ, PSPN, RAB6A, RGS8, SCGN, SIT1, SPINK4, TNF, TPT1, WAS
Column: 12871_2025_3003_MOESM1_ESM.docx-2-Protein

Genes (87): ADAM23, AGRN, ALDH3A1, ANGPTL2, ANGPTL4, ATP5IF1, B4GALT1, CCL11, CCL13, CCL22, CCL23, CCL25, CCL7, CCN2, CD244, CD40, CD58, CD70, CDON, CHRDL1, CLEC4C, CRHBP, CSF1, CSF3, CTRC, CXCL10, CXCL17, CXCL3, CXCL6, CXCL8, CXCL9, DAG1, DNER, DNPH1, EGF, EPHA1, EPO, F2R, FIS1, FKBP1B, FLT3LG, GLOD4, GZMA, HSPA1A, IFNG, IL10, IL15, IL17D, IL1RN, IL32, IL33, IL4R, IL6, ISM1, LAMA4, LTA, MANF, MATN2, MERTK, NME3, NPPC, NTF3, OSM, PDGFB, PDLIM7, PGF, PKLR, PLXNA4, PREB, PRELP, PTX3, ROBO1, SH2D1A, SLC39A5, SMOC2, SPINK4, SPINT2, SPON1, TGFA, TIMP3, TNFAIP8, TNFSF10, TNFSF11, TNFSF12, TREM2, VEGFD, WNT9A
Column: 12871_2025_3003_MOESM1_ESM.docx-3-Protein

Genes (229): ACTN4, ADA, ADAM23, ADGRE2, AGER, AGRN, AGRP, ANGPT1, ANGPTL2, ANGPTL4, ANXA11, ATP5IF1, B4GALT1, BSG, BTN2A1, CASP2, CCL11, CCL13, CCL20, CCL21, CCL22, CCL23, CCL24, CCL25, CCL26, CCL28, CCL3, CCL4, CCL7, CD160, CD200R1, CD22, CD244, CD276, CD4, CD40, CD40LG, CD48, CD58, CD6, CD70, CD79B, CD83, CDON, CHRDL1, CLEC4C, CLEC4D, CLEC4G, CLIP2, COL9A1, COLEC12, CRELD2, CRHBP, CRKL, CRLF1, CSF3, CST7, CTRC, CTSC, CXCL1, CXCL10, CXCL12, CXCL17, CXCL3, CXCL6, CXCL9, DAG1, DBNL, DFFA, DGKZ, DNER, DNPH1, EGF, EGLN1, EIF4G1, ENAH, EPHA1, ERBB3, ESM1, F2R, FASLG, FCRL2, FCRL3, FGF5, FIS1, FKBP1B, FLT3LG, FXYD5, GAL, GALNT3, GLOD4, GMPR, GZMA, GZMB, HGF, HSD11B1, HSPA1A, IFNG, IFNGR1, IL10, IL10RA, IL10RB, IL11, IL12B, IL12RB1, IL15, IL15RA, IL16, IL17A, IL17D, IL17F, IL17RB, IL18, IL18R1, IL1A, IL1B, IL1R2, IL1RN, IL20RA, IL22RA1, IL32, IL33, IL3RA, IL4R, IL5RA, IL6, IRAK1, IRAK4, ISM1, ITGA11, ITGB6, ITM2A, KLRD1, KRT19, KYNU, LAMA4, LAP3, LGALS4, LGALS9, LGMN, LHPP, LIFR, LILRB4, LRRN1, LTA, LTBR, LY75, LY9, MANF, MAP2K6, MAPK9, MATN2, MEGF10, MEPE, MERTK, MLN, MMP10, MVK, MYO9B, NCF2, NCK2, NELL2, NFASC, NFATC3, NME3, NPPC, NT5C3A, NTF3, NUB1, NUDC, OSM, PARP1, PDGFB, PDLIM7, PKLR, PLA2G4A, PLAUR, PLXNA4, PNPT1, PON3, PRDX5, PREB, PRELP, PRKAB1, PROK1, PSIP1, PSMG3, PTH1R, PTPRM, PTX3, RAB6A, RABGAP1L, ROBO1, SAMD9L, SCRN1, SERPINB8, SH2D1A, SHMT1, SIGLEC1, SIT1, SKAP2, SLAMF7, SLC39A5, SMOC2, SPINK4, SPINT2, SPON1, SPRY2, SRPK2, STX8, TBC1D5, TGFB1, TNF, TNFRSF11B, TNFRSF13B, TNFRSF14, TNFRSF4, TNFSF10, TNFSF11, TNFSF12, TNFSF13, TPSAB1, TPT1, TREM2, TRIM21, VASH1, VEGFD, WAS, YTHDF3
Column: 12871_2025_3003_MOESM1_ESM.docx-5-Protein

Genes (99): ADAM23, ADGRE2, ANGPTL2, CCL11, CCL21, CCL22, CCL24, CCL3, CCL4, CCL7, CCN2, CD160, CD4, CD70, CD79B, CD83, CD84, CEACAM21, CHRDL1, CLEC4C, CLEC4G, CLEC7A, COL9A1, COLEC12, CRIM1, CRLF1, CSF1, CSF3, CST7, CTSO, CXCL10, CXCL12, CXCL8, CXCL9, ENPP5, EPO, ESM1, FASLG, FCRL2, FCRL3, FLT3LG, FSTL3, GZMA, GZMB, ICAM4, IFNG, IFNGR1, IL10, IL10RB, IL11, IL12B, IL12RB1, IL17A, IL17RB, IL18R1, IL1B, IL1R2, IL1RN, IL3RA, IL5RA, IL6, ISM1, KLRB1, KLRD1, LAMP3, LGMN, LIFR, LTA, LTBR, MEPE, MMP10, NCR1, NPPC, OMD, PGF, PRKCQ, PROK1, PRSS8, PTX3, SCGB1A1, SELPLG, SIT1, SLAMF1, SLAMF7, SMOC2, SMPDL3A, SPON1, TGFA, TIMP3, TNF, TNFRSF11B, TNFRSF13B, TNFRSF4, TNFSF10, TNFSF13, TREM2, VEGFA, VEGFD, WFIKKN2
Column: 12871_2025_3003_MOESM1_ESM.docx-7-Protein

Paper: PMC11927264
